Paper: PMC9533500
Gene lists read by software from the paper's tables and supplementary files (Rummagene). Names were converted to human gene symbols, whatever the organism studied; row order is not kept.

Column: 12885_2022_10118_MOESM3_ESM.txt--DL
Caption: Additional file 3
Genes (53): AREG ATR BAP1 CCNE2 CDK6 CTNNB1 DEK DLC1 DNMT1 EGFR ELMO2 ERBIN EZH2 GDAP1 GEMIN2 GJA1 GRB2 HFE HGF HMGB1 KEAP1 KLF11 KLHL20 MACC1 MAPK14 MFF MYB MYH10 PDCD4 PTEN PTPRD RASSF2 RIN2 SEPTIN7 SHC1 SMAD2 SMAD3 SPAG9 SRF TCF7L1 TFAM TGFB2 THRB TP53 TRAPPC2B UBASH3B VAC14 WASF3 WDR37 YAP1 ZEB1 ZEB2 ZFPM2
